Paper: PMC7233643
Source: Rummagene, which extracts columns of genes from supplementary tables. Genes are given as human symbols even where the study used another organism, and not in the table's order.

Column: ACTA-90-90.nxml--Gene
Caption: Syndromes with localized subcutaneous fat accumulation can have autosomal dominant or autosomal recessive inheritance (**Table 1**)  Genes associated with various forms of localized accumulation of subcutaneous fatPOU1F1NSD1ALDH18A1PALB2TBL1XR1MFN2LMNAPPARGPLIN1CIDECLIPEAKT2ADRA2A
Genes (13): POU1F1, PPARG, NSD1, PALB2, AKT2, PLIN1, MFN2, CIDEC, ADRA2A, ALDH18A1, TBL1XR1, LIPE, LMNA
